Paper: PMC4368809
Source: Rummagene, which extracts columns of genes from supplementary tables. Genes are given as human symbols even where the study used another organism, and not in the table's order.

Column: pone.0120388.s002.xls-dataset-2-Gene_name
Caption: Based on the human annotation information, the identified DMRs locate in 251 genes (**S2 Dataset**)  The genes with the DMRs in Chinese samples.(XLS)  Click here for additional data file
Genes (224): C3orf52, TRPC7, RTTN, TDRD10, PPP2R2B, SHANK2, NAV1, NLGN4X, LSAMP, WDR25, TBR1, CCDC7, HS3ST4, DUSP22, ACSF2, SHLD2, MIOX, GPD2, NIPA1, FRMD3, CLEC7A, PRRX1, GZMB, NMS, CNOT6, CACNA2D3, PTCHD4, PSD3, ATP8B4, LOXHD1, ABHD17C, ISM1, AUTS2, ACOXL, E2F5, NAV2, TM4SF1, NR0B1, F5, FNDC3A, PLCB1, TMCC2, GRAP2, XKR4, ZBTB16, SPAG16, JPH3, BICD1, ZFPM2, GLI2, SNX29, ENPP1, GPC5, NEBL, CHD6, BDH1, AVEN, CDK5RAP1, ETV1, MSANTD3, PPM1H, BLVRA, RPS6KA2, SOS1, SLC9A8, CEP162, LNPK, SYNM, ZNF804A, CTNNA3, ARHGAP22, ABCC4, PKHD1, ARHGEF4, SORCS2, TP63, PCNX2, CNNM3, OSR2, TRERF1, ST6GALNAC3, TMEM132D, TBCE, MGMT, GAGE2B, C8orf76, TMEM71, WDR70, CTNNA2, TRIP13, PPFIA2, TMEM131, TMTC1, SERGEF, DYNC2I1, IL1R2, SENP7, CDK11A, AP3S2, KIR2DL3, TM4SF19, ST6GALNAC1, CDH13, OTUD4, NYNRIN, ZNF480, CASP3, DPP6, SMYD3, CSNK1A1, GPLD1, KREMEN1, NR6A1, SLC24A3, SYNE1, TNN, DOCK3, SVIL, EZR, ACAD11, SLC23A2, LRMDA, SDK1, DTWD1, IGFBP7, MGAT5, NIBAN1, GLDN, DGKB, METTL25, FIP1L1, ENTPD7, NRG1, RAB3C, GAGE12I, CFAP61, TTC29, ABCA8, TTC27, NSUN2, PDZRN4, PARD3B, FHIT, KCNH2, ZFYVE1, EIF2B3, TSHR, AFG2A, AGPAT4, RAP1GAP2, DPYD, OPHN1, TMEM117, DPF3, KIAA1217, SKA3, SCML4, CCDC148, NR3C2, TCP11L1, SCLT1, SNRNP27, TAFA4, CACNA1D, ZDHHC1, SCUBE2, RAB3GAP1, FBN1, CSMD3, DNAI4, PTPRN2, CPXM2, DAB1, LUZP2, CDADC1, CRACDL, SGCZ, GCH1, FUT9, HAPLN3, NPAS3, RABGAP1L, GNG4, DIAPH3, ERBB4, CSMD2, PRKN, PRKCA, NRP1, ACTR2, TACC2, MACROD2, LRBA, MYOF, ST6GAL1, GABRG3, KIZ, ATP8A1, CASQ2, TRPC5, INPP4B, SETBP1, COL28A1, CDH4, FTO, GHR, ROBO1, ADAMTSL3, GALNT17, SLIT3, SAMD4A, MYO5A, CNTNAP5, ADAMTS12, PALLD, TNFRSF8, SLCO1B1, MORN4, EML2, C9orf152, DSCAM, BLTP3A, ACSS3, ABTB3

Column: pone.0120388.s003.xls-Sheet1-Gene_name
Caption: DMRs were observed in both Chinese and white centenarians compared to their middle-aged controls (**S3 Dataset**)  The genes with DMRs in both Chinese and white samples.(XLS)  Click here for additional data file
Genes (148): MSANTD3, MGMT, PCDHGA6, TMEM131, CSMD2, TBR1, GABRG3, MGAT5, TACC2, ABHD17C, BDH1, ROBO1, NRP1, RABGAP1, MACROD2, PRKCA, FTO, PSD3, CACNA2D3, SLC24A3, GLDN, ADAMTS12, SETBP1, BICD1, GALNT17, CTNNA2, DYNC2I1, ARHGEF4, SYNM, SLC9A8, MYOF, AVEN, LUZP2, BLVRA, CDH4, SYNE1, CNNM3, F5, KREMEN1, MACROD1, DPP6, TNFRSF8, PCDHGA11, HS3ST4, INPP4B, ADAMTSL3, CASQ2, CNOT6, GLI2, AP3S2, TMEM132D, PCDHGA8, NIPA1, SLC23A2, KCNH2, ARHGAP22, CTNNA3, TRIP13, JPH3, TRERF1, OTUD4, OSR2, ST6GALNAC1, SPAG16, PCDHGA3, SMYD3, ST6GALNAC3, RAB3C, WDR25, ACOXL, RPS6KA2, ICAM4, LRMDA, MYO5A, OPHN1, SNX29, C9orf152, PCDHGB7, NAV2, CPXM2, SORCS2, AUTS2, NAV1, CDH13, AFG2A, CFAP61, AGPAT4, DSCAM, PCNX2, SVIL, ZBTB16, SDK1, ZNF480, FLRT1, PCDHGA2, PARD3B, DGKB, SERGEF, PDZRN4, DUSP22, SCUBE2, TRPC7, IGFBP7, PLCB1, BLTP3A, ABCC4, ST6GAL1, TBCE, SLIT3, NYNRIN, ABTB3, RAP1GAP2, PTPRN2, SAMD4A, TDRD10, CSMD3, SCLT1, DOCK3, XKR4, DAB1, ACSF2, CACNA1D, PPM1H, SCML4, LOXHD1, EZR, ATP8B4, NEBL, GPD2, NR6A1, SENP7, GPC5, NIBAN1, PKHD1, ICAM5, PCDHGA12, PRKN, FHIT, ZDHHC1, NPAS3, SHANK2, IL1R2, PPP2R2B, PALLD, TTC29, CRACDL, KIAA1217, GRAP2
